Paper: PMC7923474
Source: Rummagene, which extracts columns of genes from supplementary tables. Genes are given as human symbols even where the study used another organism, and not in the table's order.

Column: 12958_2021_713_MOESM2_ESM.xlsx-Supplementary_Table_S2-Unnamed_2
Caption: experiment detected 2353 protein groups and quantified 1921 different proteins (Supplementary Table S1 and **Table S2**)  Additional file 2: Supplementary Table S2. different proteins in human endometrium between AUB-E and control
Genes (1528): RAE1, RCN2, NT5E, APOO, PTPN1, NUCB2, SRP19, ACBD3, SFN, SAE1, SERPIND1, CADM1, FKBP2, HNRNPD, UCHL3, ENPEP, VAT1, STK24, FTH1, PTK7, RPL22, SKP1, CALD1, HCFC1, IARS2, COPG2, SCPEP1, ALDH1A2, STRAP, DRG1, CUTA, PGLS, CHERP, PDCD11, GSTT1, UCHL5, IQGAP2, EPB41, DPM1, VBP1, TPP2, NNT, PICALM, RPL10, PDCD6IP, DPYSL3, OTUB1, NCKAP1, ALDH18A1, WDR3, EIF3L, TGFBI, BLVRB, CISD1, STIM1, ANK3, ALDH1B1, MTCH2, PML, FKBP4, AKAP12, GMPPA, PSMA2, HNRNPH2, ELAVL1, ARF5, RAD23B, ITSN1, RPL21, NMT1, SLC25A5, CTNNA1, ALDOA, NIPSNAP2, NUCLEOLIN, HSD17B12, PRPF6, COL14A1, RAC1, COX4I1, PPP1R7, PRDX5, PPP3CA, PAICS, CRKL, RPL27A, NHERF2, RBM8A, COL1A2, PSPC1, EHD4, MAGED2, SART1, DYNLT1, NUBP1, ANKFY1, PSMC3, ACAA1, MIF, GPX1, NOP56, ACO1, P4HA2, SPTA1, LMNB2, TIMM23B, PSMC1, CHD4, MACF1, MYG1, GNAI2, EIF5A, COPA, LRPPRC, ERO1A, KDM1A, IER3IP1, CAPN2, ERP29, ARF6, SRSF9, TP53BP1, MYL9, MPRIP, PTMS, EEF1B2, PSMA7, NUCB1, EHD2, IPO7, C11orf58, PKM, DNM1, PHB2, EEF1E1, VIM, RTCB, RPL32, ZYX, IGFBP7, LAMB1, AIMP1, SERPINA3, CUL3, AK3, GLG1, CBX3, ABCE1, KIF21A, MCM7, NELFCD, NUTF2, PAIP1, SNRPD2, MAGT1, TRIM28, GDI2, DEK, CSTF3, GPD2, ACE, SNCA, CBX5, ATP5MG, SUPT16H, TNS1, PGM1, RIGI, MLEC, SLC25A11, ABHD11, COXFA4, TUBB4B, HDLBP, ATP6V1C1, WDR5, ACTR3, PHPT1, CPNE3, DBI, PCOLCE, SART3, ERLIN2, ADPRS, NIT2, NAE1, MOGS, RPL28, GTF3C2, OCIAD1, GALNT1, ANK1, HSPG2, PDS5A, RPS4X, GNAI3, OXCT1, TMPO, XPO1, RPS8, SPTBN1, GPS1, PDIA5, DAD1, CD248, CSNK2B, MYBBP1A, CHTOP, INTS13, ANXA2, ANXA4, LRRFIP1, CFHR1, DLD, SMARCD2, PBDC1, PKHD1L1, ADD1, WTAP, MCTS1, DUSP23, VKORC1, COPS3, ST13, PLAA, VPS26A, DCTN2, IARS1, S100A8, H6PD, TMED4, DAZAP1, PDXK, U2AF2, TBCB, LAGE3, CARM1, CDKN2AIP, COPB1, ECHDC1, POLR2A, CALCRL, RAB2A, MT-ND3, LPCAT1, EIF4A3, MACROH2A2, DSP, ATG3, NDUFB5, OXR1, ERH, C1QBP, EZR, PSMD1, SRSF10, PSMD2, YWHAE, PFKL, AIFM1, RPL11, RCC2, SUCLG2, PTGES3, TBCE, PRDX1, MARCKSL1, SMC3, PFN2, NPR2, NUMA1, RNPS1, TSG101, TAGLN, CDC37, THOC2, GART, ACADVL, PDCD5, VPS4B, CCDC22, APCS, CCT2, CETN2, TOMM6, NOP58, RPL18, SLC44A1, NES, PSMD13, SFXN1, CHCHD2, PSMB5, TIMM8A, ECI2, MYLK, CAPZA2, FASN, RELA, TUBA4A, UBE2D2, CRYZ, COX5A, ELOC, PLEC, RAB14, TCERG1, PSMC2, RPS9, HBD, AIMP2, GNAS, VPS18, P4HB, ARHGDIA, DHX15, ILK, AP1G1, EIF3F, PSMD6, HACD2, CSTB, LARP7, TXNDC17, H4C11, SEC23A, IPO9, COL4A1, MTREX, PSMA4, ILF2, HSPD1, LRP1, POC1B-GALNT4, ANPEP, STX7, SMU1, DCTN1, BANF1, TARDBP, RRAS2, IFITM1, CLCC1, RO60, RPS24, SEC13, GSR, DDRGK1, IDH2, COPE, NDUFAB1, CROCC, HNRNPA3, RPL3, CSE1L, EIF2B1, FAF2, SLC25A1, GSTM3, MYDGF, HACD3, KARS1, HYOU1, PTMA, RPS3A, PRDX6, NDUFS8, TCEA1, PGRMC1, RAC2, HSD17B10, SERPINB6, ABRAXAS2, ACIN1, ISLR, SEPTIN10, PRKCSH, VIRMA, ALYREF, CORO1B, PSMB8, FBN1, CANX, MAOB, CTSB, MPZL2, CNN3, ORM2, TMED5, VDAC3, DLG1, NUDT5, FAM3C, SFRP1, AMBP, MDH2, FGB, CKAP4, SERPINB9, GIGYF2, COPZ1, TMT1A, EIF6, ALDH9A1, RAB31, KANK2, PPP1CB, HSPH1, LEMD2, GNPNAT1, HDGFL3, LYZ, RPS25, HSPB1, HEATR1, ERAP2, NFIC, H2BC3, SNRPD3, SUCLA2, GSS, MCM6, PPA1, CCT7, RPL24, PRPF19, ALB, CPSF7, H2AC14, TARS1, SPTLC1, ETFB, PCNA, RAB23, G3BP1, RAI14, SFXN2, RPL15, POGZ, CCAR1, SLC25A3, NTPCR, RAB13, TOMM40, CAVIN3, PDCD10, HEBP2, DDOST, GET3, AP2M1, CDH1, RPS11, RPL13A, OGDH, CAPN1, PPP2CA, THRAP3, CALM2, RPL14, ALDH6A1, LUC7L3, TIMCC, PLG, MRC2, UMPS, MMP10, GSTO1, TAPBP, SRSF3, GTF2I, USP14, HNRNPUL2, SEC22B, TRAP1, COPB2, USP9X, RCC1, CPXM1, NUDC, LGALS3BP, SUMF2, RPL36, ATIC, FSCN1, ORM1, EGFR, DAB2, RPL6, ECI1, RPS16, EPS15L1, DHX9, MSH6, TWF1, FERMT2, SERPINH1, LRBA, ATP5MF-PTCD1, BOD1L1, NDUFS3, CD34, APOA1, SLTM, EIF3C, PRPSAP1, RNH1, LMAN1, TSN, RAB8B, DBNL, HPRT1, NUP155, PPM1A, PCCB, RAD21, HADHB, CS, SF3B5, HPX, FLII, HDAC1, MOV10, RCN3, MAP4, EIF2S1, SURF4, CNBP, KRT8, APOE, SEC61B, EWSR1, LUC7L2, MCM3, YIPF3, RAB34, CNOT1, LMNA, HNRNPF, TSFM, EPM2AIP1, ENOPH1, SYNE2, SNRPG, AKR7A2, EPDR1, DECR1, XRCC5, SPON1, RAN, DEFA3, APOA4, NCLN, ATP5F1D, TMOD1, RPL17, PDIA4, DSG2, ALAD, SNRPC, SLC25A13, AGRN, GAR1, HPCAL1, PGK1, RPS27L, NUP210, STAU1, MT-ATP6, APMAP, DDX39B, MPDU1, RNASET2, ACTN4, TMED7-TICAM2, GLO1, TRIOBP, DPP7, QPRT, CTSD, LAMC1, NACA, AP1B1, ATP5F1A, STX12, LPP, CHMP4B, IKBKG, DUSP3, ACLY, PIGR, ACAA2, FKBP10, HIP1, XPNPEP1, RPS15A, LAMTOR1, UBE2I, P3H4, PUF60, AP2A1, SNRPF, CHMP6, LCP1, CRACD, HSPA2, NME1-NME2, PALLD, CHID1, AARS1, ARPC5, PSMC4, CLTC, ANXA3, HSP90AA1, P3H1, TXNDC5, LETM1, EMD, NRAS, ISOC2, SGTA, TTR, SEPHS1, HBB, CRYAB, EIF2S3, CTNNB1, RPS5, C1QC, GSTM2, EEF1G, RPL29, SCCPDH, ALDH7A1, GAPDH, CAPRIN1, HSD11B2, LAMTOR5, TRIM56, HDGFL2, GYG1, IFI16, DGAT1, FNDC3A, PLRG1, ARL1, HNRNPL, SMAD2, SPAG9, SMC1A, DPYSL2, HMGB1, RECQL, RRBP1, SNU13, PSMD14, SEC63, EPCAM, EIF2S2, CYRIB, APEX1, PSMA6, MACROH2A1, WDR77, ABRACL, COL18A1, SSRP1, AK2, RPA2, ATP1A1, IKBIP, MYH9, SYPL1, HACL2, RPS20, PDIA3, CAV1, TSC22D1, EDF1, SMARCE1, FABP5, PEX11B, RPS3, NAP1L1, PLCB3, ACOT9, PAPSS1, ACAD9, C4BPA, LRPAP1, PARK7, RPS15, RAB11B, PDCD6, PIN1, UBFD1, HNRNPA2B1, ADAM10, TM9SF2, GDI1, SNRPE, WDR44, P4HA1, MYH10, SUN2, FLOT1, NAA10, GAA, VPS51, CTDSPL2, ASL, CNN2, STRN, SGPL1, PSME2, PFN1, MTAP, PABPC4, NAGK, NDUFB10, RBMX, GP1BA, GSPT1, HBG1, RALY, PLCG1, DLAT, PPIB, FKBP15, SCAMP3, RFT1, HINT2, STT3B, RPS18, CGNL1, PFDN2, SSBP1, DDAH2, LPCAT3, VTN, SUMO2, JCHAIN, STMN1, TSPYL5, PDLIM7, EIF3D, PSMD11, LAMB2, KCTD12, ARPC2, FLNC, PLEKHA5, MTCH1, TXNL1, DCN, CTSL, PRP4K, SF3A1, SERPING1, TLN1, RAB10, PSAP, IRF2BP2, MYL6, HEBP1, SRP72, ARHGAP1, LBR, PDLIM5, SRSF5, DDX46, TLN2, PRRC1, C8G, CENPV, XPO7, TPM4, PYGB, SEC31A, APOC3, EIF3E, ACTR1A, POR, PRDX3, PTPA, NHERF1, UQCRC2, PMVK, ARMCX3, CSNK2A1, TSLIG3B, ABCF1, RPL9, DPY30, LZTFL1, NUP85, HBA2, PTPRC, MAN2A1, PCK2, SNX3, TPM2, CTPS2, RER1, PA2G4, PGRMC2, DNAJC10, SMCHD1, HNRNPA0, RCN1, LASP1, SLC12A2, ME2, FBLN1, RBM12, PRAF2, IDH1, RPL27, COL6A3, MRE11, NAT10, H2AZ1, RPS27A, DSTN, CP, S100A4, RPSA, KIF5B, RPL31, BCAM, LSM2, PRKDC, ACADM, RRS1, MYH11, TAX1BP3, CFAP20, NAPRT, ACTC1, DERA, NANS, CLIP2, TEX10, TIMM13, HDHD5, OLA1, HMX3, CFAP52, DLST, PRDX4, SRI, PDLIM1, SOD2, OLFM4, ITGA2B, RBM4, JUP, ETHE1, RPS13, ERMP1, ATXN10, PNPLA6, DCPH1, RAB35, RPL30, H1-0, FBL, CHP1, KRT6C, COX6B1, DNM2, RHOC, EIF5, FKBP1A, DYNC1H1, IMMT, ATP5PO, PDLIM4, AFDN, SLC25A10, TMED1, MAP2K3, ACAD8, LRRC59, STAT1, NDUFB6, SF3B1, SEPTIN11, ENSA, YARS1, RSL1D1, DNMT1, PSME3, NASP, RAB5C, RAP1A, ATP13A1, SET, POLR1C, APEH, CEP112, SNX12, LMNB1, HNRNPR, MTA2, COPS7A, DNAJA2, RPS6, PITPNA, COL6A1, FUS, RPS28, LAP3, TUFM, FARSA, SNRPD1, CFL1, FAM120A, ADSS2, HP1BP3, ETFA, PNP, ATP1B3, RAB8A, SON, EEA1, YWHAG, HAT1, HSD17B4, OAS3, LARP1, DDX18, EIF4A2, NDUFS4, CYB5R1, APOL2, APRT, ZNF326, ALG2, ATP5F1B, PTBP3, ATP5PF, RPL5, PLD3, GUSB, PHYHD1, JPT2, VDAC2, ASRGL1, RHOA, HNRNPDL, PKP1, CPT2, FLNA, APOA2, GLRX, SYNPO2, MESD, PCBD1, CRIP2, PF4, RPS19, U2SURP, KRT7, RPRD1A, CAMK2D, CFAP47, SAMM50, EML4, WARS1, RPA1, FARSB, PLIN3, NDUFS1, CMAS, PCM1, PSMB3, SMARCC1, NDUFA2, DHX36, TPR, HSPA5, TMX4, FGG, MAGOH, ACSL5, IMPDH2, UFL1, RPS23, SF3B6, CNRIP1, TMEM119, SSB, HSPA8, SF3A3, PRKAR1A, GFPT1, TOR1AIP1, FLOT2, GLOD4, KRT1, CNOT12, ESD, RPRD1B, PPT1, C8B, VPS35, ECHS1, FTL, SFRP4, API5, RPL13, RSU1, CLASP1, RPS14, ANP32A, COL3A1, ANXA1, PTBP1, COL2A1, MGST3, STOML2, CDK9, CLDN3, MDH1, EIF4H, CCDC47, VCL, APOD, YWHAQ, TRAM1, RPL10A, CYFIP1, SELENOH, PRPF40A, SPIN3, EDC4, NHP2, MRPS27, CROCC2, NUP205, GCN1, MATR3, KHSRP, SGSH, ATL3, NDUFB4, GGCT, COLGALT1, CAD, COL6A2, TTLL12, DNAJB1, CDH13, UQCRC1, ITIH2, LUM, TOMM70, NSDHL, CYBB, GZMA, GMPPB, LAMA5, HP, YWHAZ, GNB2, EIF3G, GNA13, TMEM205, SEPTIN8, MME, CPNE1, CPSF6, SEC11A, SELENBP1, PABPC1, FKBP11, ATP5MK, CAPZB, SERPINA4, LONP1, COPG1, SUPT6H, RPN2, LDHB, PDAP1, CA12, SORD, VAMP3, YWHAH, TM9SF3, HMGA1, SRSF1, SRSF2, PLOD3, ITGB1, SRP14, TPPP3, POLR2E, STAT3, SHROOM4, SPCS3, PFDN5, PTGR1, EPRS1, CEP170, LIMS4, HNRNPM, LDHA, RUVBL2, EIF4G2, PNN, COL4A2, SSR4, IQGAP1, PSMB9, RPLP1, CDIPT, FH, ARPC1B, CREB1, CNDP2, TMX1, EXOSC4, S100A11, XRCC6, GNPDA2, CAVIN1, KRT17, GLYR1, SH3BGRL3, RPS2, MAOA, RPS26, EIF2AK2, C1S, CDK5RAP3, MTX1, CAPS, SLIRP, PFKP, ITGAV, SRRT, EPHX1, C9, RPL8, HMGB3, CPM, UGDH, SRSF11, HBG2, RAB7A, RUVBL1, BDH2, NOMO3, KIAA1210, CTBP2, SF3B3, ATP2C1, POLR2B, RRAGC, EIF1AY, CKAP5, DNAJB11, SERBP1, DBN1, IPO5, MYOF, RPS10, EIF3B, RACK1, RPL7, CD44, ATP5PB, ITGA6, PYCARD, FKBP9, DCTPP1, CRK, DDX17, YWHAB, NUP98, CALU, CAPNS1, CTSH, H1-5, AHSA1, AHNAK, PRXL2A, BAX, IDE, ALDH1A1, RPL12, NCBP1, VDAC1, SRSF7, SARM1, PGR, CPPED1, ERGIC1, CUL5, CTNND1, HSBP1, MANF, H2BC15, RAB5A, VCAN, NUP214, MCM5, NARS1, TAF15, ENO1, RANBP2, PRSS3, PLXNB2, CHCHD3, B2M, PSMD12, AHSG, RAVER1, OGN, LANCL1, FBP1, ESYT1, ACP1, PAFAH1B1, SLFN5, RDH11, NDUFS5, PSMA1, ATP5PD, SH3GLB2, TPI1, C7, AKR1A1, FKBP7, TPD52L1, RAB27B, BCLAF1, OPA1, CYB5R3, COPS2, LCN2, CACYBP, ETF1, TPP1, H1-10, PPP1R12A, SRPRA, RBP1, C1R, VWF, PSMD5, SFPQ, ATP6V1A, TOMM22, CD81, RPL7A, SH3GL1, LSM3, HMGCL, TUBA8, TPSB2, NAMPT, RNPEP, ALDH16A1, UQCRB, MAP1B, LOC102724023, LUC7L, YY1, AGO2, TCP1, NDUFB8, RPLP2, FAM162A, GLIPR2, PLPBP, DNPEP, AP2B1, ARHGDIB, CDK11B, RPS21, CA1, ATP2A2, MECP2, RDX, NCOA5, NDUFV1, PGAM1, IDH3B, UBE2N, RPL18A, SEH1L, BIN1, PGD, MMP14, UBA1, LAMA4, BACC1, RPS12, ALCAM, SSR3, GNLY, ACTR2, PACSIN2, AP3D1, SNX9, ARFIP1, CYBRD1, ARPC4, FIP1L1, TPM1, C3, IRF9, RTN4, KRT19, MARCKS, CIRBP, DDX3X, PRMT1, WASF2, SNX27, CORO1A, ASAH1, SNRNP70, SERPINC1, MSI2, SNTB2, TCOF1, YBX3, UGP2, MT-CO2, EIF3A, RBM14, G6PD, ALDH3A2, RPL23A, LIG3, RPS27, SPCS2, EIF1, ITGB3, RBBP4, NAP1L4, SOD1, ATAD3A, SDHA, IGF2R, COL1A1, SMARCC2, TMEM43, ILF3, ARCN1, SRP9, CLTA, PKP2, RAP1B, CD59, NXN, SCP2, RANGAP1, SLC25A6, EMILIN1, SSR1, VPS28, THY1, FLNB, PITRM1, NAXE, VPS13C, POLR2H, SAMHD1, RAB1B, NPM1, CUL4A, RAB18, RPL4, PHF5A, PDS5B, CZIB, MSN, DHRS7B, TNPO1, GSTK1, TXNL4A, ISOC1, UTRN, SDHB, CTBP1, PGM2, PRDX2, ARF4, COX7A2, TJP1, ARL3, SCARB2, PRPF8, TMEM33, SRM, SERPINF1, PRKAR2A, DDX5, SH3BGRL, REXO2, S100A6, KRT5, PEBP1, FUCA1, CRABP2, CAST, RARS1, MTDH, DYNLRB1, CFI, UBR4, HADH, PAWR, WDR82, ENG, PDIA6, HNRNPA1, PAK2, MXRA7, CKB, LGMN, PXDN, MCM2, QDPR, EIF4G1, DDX1, LGALS1, CLIC4, HIBADH, KRT18, RAB1A, PFKM, PPIL1, DYNC1LI1, RAB5B, SELENOF, CPQ, A1BG, TPM3, MTA1, SKIC2, PHLDB1, A2M, SPCS1, KRT10, TRIM25, TYMP, DPY19L1, CLINT1, DYNLL2, PRPS2, KMO, CISD2, TOP1, UBA6, STIP1, NAGA, MTHFD1, PSME1, KRTCAP2, SNRNP200, KRT16, MYH14, PRMT5, FARP1, LOC102724594, KTN1, CASK, PHB1, CNP, NDUFA5, HIKESHI, DDT, PSIP1, HUWE1, YIF1A, PRKRA, UNC13B, C1QB, TRNT1, ADH5, GNAQ, RPS7, GALK1, CYCS, NAPA, EIF3M, PCBP1, GCLC, GC, PTPN11, LSS, ERAP1, RALA, RPL35, FERMT3, SERPINA1, PSMB4, SEPTIN7, BABAM1, PHGDH, CAP1, AHCYL1, SRPRB, TPD52L2, EPB41L2, PMPCA, NUP43, MSH2, PSMB2, BASP1, CUL4B, COL12A1, PDHA1, NDUFV2, OSTC, CYP20A1, VPS16, FGA, TIMM50, DHRS7, RHOG, VKORC1L1

Column: 12958_2021_713_MOESM3_ESM.xlsx-Supplementary_Table_S3-Unnamed_2
Caption: 1.50, P < 0.05 and 151 down-regulated proteins (FC ≤ 0.67, P < 0.05) (**Supplementary Table S3**)  Additional file 3: Supplementary Table S3. DEPs in human endometrium with AUB-E vs. control
Genes (248): AHNAK, DNAJB1, MXRA7, GNPNAT1, NDUFA2, SPTLC1, NELFCD, LAMC1, PYCARD, MAP2K3, LBR, IQGAP2, MTA1, CKAP5, CHP1, FAM3C, TXNDC17, HNRNPA3, ADPRS, LPCAT3, CDK11B, PRPF8, NDUFA5, SFXN1, SURF4, KHSRP, PDIA5, C1QB, LSM3, RPS7, ANKFY1, ITGB1, COL6A2, QDPR, OCIAD1, MACROH2A2, PGM1, OXR1, PCCB, ALDH6A1, UQCRC1, VAMP3, CTBP2, VPS35, RPL18, EIF2S1, RPL35, ETFB, CNOT12, PML, RNH1, LRPAP1, CTNNB1, HNRNPA2B1, CRYZ, GNAI2, PHB2, NUTF2, IER3IP1, PAK2, PMVK, RPL22, PSMC4, POLR2B, RAB8B, HIBADH, PGR, PRMT5, CISD2, MESD, STX12, GNAS, TIMM8A, SNRPE, UQCRB, PTK7, CKB, HSD17B4, COPZ1, RO60, PDLIM5, PRPF6, NFIC, CS, ISOC2, ATG3, C9, NAGA, PRDX2, TSG101, SH3BGRL3, MT-CO2, CPXM1, ALDH7A1, PRKRA, HMGA1, SELENOF, UCHL5, NUP98, ALDOA, ERO1A, NT5E, TPM1, BLVRB, KIF21A, PSMB8, YWHAZ, COPS7A, CAPNS1, C7, DSG2, PCOLCE, PSMB5, PITRM1, MCM3, FARP1, BIN1, DDX39B, RAB8A, ACTR1A, RAB23, MTAP, DDAH2, ANPEP, DPY19L1, PRKCSH, PSMB4, C1QC, CANX, TIMM23B, NME1-NME2, REXO2, RPS9, NUP214, RPS25, PTMS, PDS5A, RALA, OPA1, HADH, SRSF2, VIM, RAP1A, ATP5PF, SF3B3, CD81, SPTBN1, MTX1, HNRNPDL, ATP2C1, ETF1, SRSF11, RPS26, RPL21, GALNT1, KDM1A, RPL29, EIF3G, PSMA2, PGD, LSM2, SART3, ACSL5, PRSS3, HNRNPD, HDHD5, SPIN3, IRF2BP2, TPD52L2, GP1BA, C8G, THOC2, G6PD, UCHL3, CLCC1, RPS13, PLXNB2, ARL1, TBCE, GC, WDR3, ACO1, SH3GL1, GET3, SPCS1, IFITM1, RAC1, SPCS2, TPSB2, NAA10, RAB2A, SNRPF, EIF1AY, EPCAM, SKP1, TAF15, TMED4, RAB31, NUCLEOLIN, CKAP4, TSFM, PKP2, ECHS1, PHF5A, PSIP1, LMNB2, CPSF7, SMC1A, DDX46, WDR44, NDUFB6, SNRPD1, VPS16, PDCD10, FKBP15, MRC2, LAMB1, ETFA, ALCAM, PTBP3, RPL17, PSMB2, POLR2E, ADD1, PLD3, ARFIP1, SMARCD2, FASN, RANBP2, CAMK2D, COL14A1, FKBP7, LZTFL1, CDK5RAP3, GSTM2, RUVBL1, CYFIP1, ANK1, INTS13, NIPSNAP2, PALLD, MYOF, CNP, LAGE3, CLTA, HADHB, ADH5, RPL30
